Paper: PMC11380769
Gene lists read by software from the paper's tables and supplementary files (Rummagene). Names were converted to human gene symbols, whatever the organism studied; row order is not kept.

Column: 13023_2024_Article_3331.nxml-Table_1-Disease
Genes (6): LRP6, DSG4, EDAR, EDA, LIPH, ERCC2
